Paper: PMC12010543
Source: Rummagene, which extracts columns of genes from supplementary tables. Genes are given as human symbols even where the study used another organism, and not in the table's order.

Column: 12885_2025_Article_14045.nxml-Table_2-Gene_symbols
Genes (41): TAOK1, RAP1B, ZNF395, KPNA3, UBN2, IPMK, MBD5, NCOA1, NLK, SHROOM2, CSNK1G1, DCUN1D5, PLEKHH2, PDE3A, SMAD5, CLCN3, CELF2, EBF3, RSBN1L, DTNA, STRN, PURA, HIC1, PLAG1, CCN4, NR6A1, NRP2, NCBP3, CBX5, MIDN, NEK6, SOCS6, SP1, WDFY2, UBE2K, NFIB, REPS2, LIMK2, ADAM19, MEIS2, BNIP3L

Column: 12885_2025_14045_MOESM1_ESM.xlsx-Sheet1-Unnamed_0
Genes (1325): ABHD18, CPEB4, NCBP3, CCL22, PDE3A, CSNK1G1, STAT5A, SPTSSB, HDAC7, JADE1, HOXA11, POU2F1, GNG2, STON2, DMXL1, ZFHX3, FAM222B, RNF141, DIO2, HIPK3, SNRPC, CPEB2, PPP1R13B, ANKRD17, SOX5, CNOT6L, ZNF423, TPM3, EIF4E3, NOL4, EOMES, NEDD4L, UBE2K, RASA2, SPSB4, EIF4ENIF1, CNR1, LONRF3, LBR, IRF2, OSBPL8, ZC3H12C, ZNF839, ADNP, TMEM33, C6orf62, ZCCHC2, TRIOBP, STK38L, THAP2, PGRMC2, TNRC6C, PCDHAC2, A1BG, DDX4, RIMKLA, WNK1, BET1, VCPIP1, ANKRD50, MYCBP, EPN1, GABRB3, SP1, IGDCC3, ETFBKMT, CCNH, FKBP5, PTK2B, EIF4EBP2, YWHAG, DZIP1, CELF2, WBP2, EML4, HSPA12A, NT5DC3, NFIX, WDR31, CNNM2, GPC4, CTXN2, BNC2, BTBD7, MIA2, FOXA1, GPC6, TNFAIP3, KPNA1, ERLIN2, HIPK2, BRWD1, TFRC, JAM3, MARCKS, CSNK1G3, RBM12B, TIA1, RETREG3, ATMIN, VCAN, SLC4A4, FOXB1, SLC8A1, COL27A1, THAP12, PCDHA4, PIGX, VPS37D, CDK17, TBC1D30, SSBP2, SNX30, MAML2, NUDCD2, HSP90B1, OXTR, HSPH1, MDFIC, ASAH2B, MAP3K21, KCNB1, FUCA1, TOP1, C8orf58, DCUN1D1, HS6ST3, MATN1, PTPRG, GHITM, PDCD4, TIGIT, MAP7, PIK3CB, PAQR9, CEP20, GALNT1, CCDC68, UNC13A, SLC7A1, SCRG1, DNAJC30, PURB, ZBTB34, CPOX, TPST1, EBF1, SAFB, PCNP, MPHOSPH9, PKDREJ, NCBP1, STT3B, RXRG, PPP6C, MITF, MAPRE1, DYRK2, BTAF1, GCA, PARD6G, ZC3H6, EFNA5, CALCR, USP6NL, GPR22, KCNK1, GPRC5B, CIB2, SEC23IP, MRC2, MAP3K3, PRMT6, LRAT, ZNF287, MAPRE2, MAT2A, TNKS2, FAM114A2, TRIB1, NUDT10, PLAG1, ATP6V1E1, CTNND2, PCDHA10, NUAK1, PNMA1, FBXO28, PPP1CB, RAD23B, DENND5A, TEAD1, SV2A, TLK1, SMAD5, SMS, RUFY2, NFIA, CDC23, SLC9A7, EGLN2, PPIF, VSNL1, RIC1, KCNJ15, CLCN6, TNRC6A, B3GNT5, GNPDA1, TMEM87B, NDRG4, UBE2O, PRDM10, ZNF319, CSGALNACT2, SLC1A1, SCAI, TENT5A, TXLNG, PCDHA12, UBA6, ZHX1, FBXO11, RCOR1, PCDHA7, SMURF2, RUNX1, ZNF793, OBI1, GLYR1, TNIK, GLCE, MARCKSL1, PYGO1, NAA38, LRRC31, BLOC1S2, KSR1, KMT5A, ZBTB37, ELOVL3, POLR1E, SYNGAP1, PCDHA11, PLEKHF2, ASXL3, HTR2A, TENT5C, ELAVL4, DEPDC1, XTBD1, JCAD, ARSB, PKNOX1, RBM27, CKAP4, RBPMS2, HOXA3, ATXN1, FOXN2, SPOPL, M6PR, CYBRD1, ARNT2, TSHZ3, CEP63, CPEB3, MYH2, ALDH1A2, DIP2C, EPC1, NRGN, BLCAP, SPCS2, PKP4, ESRP1, SEC24A, ROBO1, REPS2, NUAK2, HNRNPA2B1, RAB3C, ANO4, SPICE1, ZNF274, NUS1, BCL2, DAB2IP, ATP11C, PRDM1, ARHGAP27, KIF1C, CFAP36, DTNA, MBD5, WASF2, COLEC10, SLC25A40, PARD6B, ST7L, CLDN12, EGLN1, ADGRG2, GABRB2, TAB3, NEK6, DNAJC15, NDUFA3, SCN2A, USP31, EPS15, DACH1, CRK, PROK2, ASAH2, KCNH1, KCNK5, TLCD5, VAPB, SLC39A10, STAT5B, FTO, THRB, CPSF4, FOXK1, STIM2, CTNNBIP1, SWT1, TPRG1, GRK2, KCTD16, ARID3B, NDC1, GPBP1, IDH1, ASAP1, NAP1L5, BLTP1, CCAR1, PNRC1, SLC12A2, CFDP1, CTTNBP2NL, UBL3, COG3, KLHL28, RYBP, SETD2, SPOCK1, RUNX1T1, SFT2D3, AFDN, RBM18, AFF3, NACC1, ERO1A, HDX, ANKFY1, CHST11, SLC25A24, PLEKHH2, LPAR1, MAP3K9, AEBP2, XIAP, NETO1, GLYCTK, PLXNC1, KDM7A, PDXDC1, TBC1D9, TMOD2, NCKAP1, PCLO, PCDHA13, CBLB, FAXDC2, DCUN1D3, ACTN2, UACA, GSK3B, CREBZF, SLC25A36, YOD1, GLB1L3, DLX1, LHX4, TRMT5, KCNK3, PBX1, ZBTB11, AMER1, HIF1AN, ZNF654, CBFA2T3, PPP3CA, TK2, FBN1, KLF3, INPP5A, PXDN, UVRAG, KMT2D, THUMPD3, FOXO4, FOXL2, APPBP2, TSPAN12, ZC4H2, CMIP, CDC40, GOLPH3L, IL6R, MED13L, TMED7, LDB2, TMEM120B, SMC1A, SFRP4, USP24, IL21R, GRK5, IPO5, STRN, DNMT3A, CLK4, GPSM1, ELL2, EIF3A, ZBTB43, STX12, MEF2A, PSD3, FILIP1, ZDBF2, SOX6, FKBP7, OGFRL1, SIX4, SERINC5, ZC3H13, ZNF667, ETNK1, ADGRL2, CHD7, TRPM3, DHRS11, TNFAIP6, HS6ST2, AZIN1, DIRAS2, YIPF6, HSPA13, NISCH, ARHGEF5, PMAIP1, GGCX, PKIA, RAD21, DNAJC25-GNG10, CAMK2N1, GREM2, SLC22A23, GRAP2, IL1RAPL1, IGSF8, ZNF395, STARD3NL, COL4A1, TRERF1, MELK, NLK, EPN2, GAS2L3, OTP, SLC5A3, ROBO2, DCHS2, FRAT2, CTCF, MGAT3, PHACTR2, RBM45, TMEM170A, CCSAP, HYCC2, SLFN12L, CHUK, LRRC4, FBXO32, CNOT2, SHROOM2, EXOC8, SRPK2, GREM1, SDHD, SIRPA, TBR1, MMS19, FUT4, ICMT, PPP1R12A, LIMK2, FRMPD4, RTF1, PCDHA9, FUT9, RAI14, MDFI, NRK, FRK, PALLD, ZNF655, TRRAP, CASD1, SOCS6, PAX9, TMEM200C, NCOA6, MCM3AP, FRA10AC1, MFHAS1, WTAP, INO80D, PHF21B, TMEM144, CFL2, CCNT2, ISM1, GGNBP2, STX17, MED12L, CCDC171, HOOK2, NR6A1, CASK, CHST10, ATXN3, PNMA8A, SPRY1, MYO9A, PRKD3, SLF1, KCNIP4, PCF11, JAK1, PTP4A2, SLC25A16, MACF1, SATB1, BORA, SBNO1, CLEC1A, ZNRF2, ADCYAP1, NCOA1, ZIC1, STRN3, ZNRF3, ESRRG, NEK7, HNF4G, SETD1B, DYRK1A, CLDN14, TNPO1, HAUS6, AP1AR, SEC31B, CCDC71L, CACUL1, SEPSECS, SRRM4, FNIP2, NOL4L, KIAA0753, COX15, NOVA2, ZIC4, ABRAXAS2, PRDX3, SFXN5, MAB21L2, HIVEP2, TET2, STAT1, CCNL2, ZBTB2, NDUFA5, PLCXD3, PITPNC1, DCUN1D5, SLC36A2, TMEM131L, PNMA2, GCNT2, GTPBP10, TUSC2, ARL8B, CEP128, SEH1L, MTMR9, NCOA2, NXF1, BLOC1S5, EEA1, EXOC3L4, TXNDC15, NLGN1, PDCL3, GCC1, ARL6IP1, ARPP19, SEM1, RETREG2, ZNF469, CREG2, ISL1, NRXN3, ATXN7L3B, UBN2, LRP5, UBR3, CRTAP, CCN4, FIGN, TNFSF13B, CERT1, IL1RAP, ZNHIT6, FAS, BCL9L, CBLN1, BACH2, ULK2, SLC6A2, EXOC5, WHAMM, TARDBP, VDR, TENM4, MYCT1, SMIM18, LRCH1, DLGAP2, SAFB2, PHF19, C3orf52, PRR13, VAPA, DNM3, TECPR1, BCLAF1, SHH, TTC33, IRF1, YIPF4, GCNT4, SIK2, RSBN1L, TAOK1, LRIG2, PRRG1, PFKFB4, XYLT1, TOX, KPNA5, WAC, NUFIP2, KDM4A, SERTAD4, CCDC6, NPR3, HOXA1, DGKE, GHR, IGSF10, IPCEF1, ZNF23, CUL3, ALDH1L2, AFF1, VCP, TRAPPC6B, AAGAB, NRP2, MEF2C, RPRD2, ST8SIA1, RGS8, BBX, PCDHA5, PDE3B, PLPBP, WIPF2, SMARCC1, CREBBP, GXYLT1, HOXB4, CRISPLD1, ATP6V1B2, EXT1, SALL2, DLG2, CSE1L, CBX5, SETX, COL11A2, ATP6V1C1, SATB2, MBTD1, FGD4, ZKSCAN1, BMPR2, FYB2, TMOD1, SLC38A1, PKP2, SHB, SH3BGR, IL12B, SLC16A6, NUCKS1, HTR2C, ZNF420, TADA1, OLA1, SERINC3, KLHL15, TAOK3, RCHY1, TMED5, SNX5, STOX2, MEFV, PDE7A, DCP2, CCNG1, OTUB1, PDE4B, MIGA1, MYNN, RNF43, WDR37, TRDMT1, ENC1, TGFA, C1QL3, ACO1, AGO2, DNAJB4, IPPK, ARHGAP20, ZNF226, MINPP1, ANTXR2, AKAP12, AP1S1, PCK2, NPEPPS, CILK1, CYB5R1, CCND1, CDC6, ERBB4, SNAP29, HARBI1, PCDHA3, TTLL7, FBXO33, FNBP1L, NACC2, FBXL17, NSD2, OXSR1, TAX1BP1, NUDT21, CSNK2A1, NUP50, PTPN4, MADD, DCBLD2, TRPS1, FOSB, HAS2, PTEN, PALS1, SRGAP1, ZBTB18, FNIP1, SLC30A9, TXNRD1, MAP1B, GMFB, MIDN, ID4, PICALM, SESN2, FZD4, PRKCE, RALYL, PWWP2A, PTPN11, TTC7B, TSPYL4, CD163, SGK1, TMEM178B, DMBX1, ZBTB1, PPP4R3B, GAB1, BNIP3L, PRR14L, HHIP, POU4F2, DLGAP1, CCNF, PNRC2, SIX1, TENT4B, RDH10, PTPN14, ATP11B, SYNJ1, OTUD4, MCFD2, PHYHIPL, LIN28B, PRSS35, CLCN3, LARP4B, N4BP2L1, AGO3, GPR135, GNG10, GBP1, STRIP2, NADK2, ZNF280C, ERBIN, IPMK, SMAD3, TET3, CSNK2A2, PPM1D, RBM25, CEP15, GRM5, CXCL5, WDFY2, MOGS, ADAM23, SEMA4B, ADRA2B, NEU1, CHST3, TGFBR3, PPARGC1A, MAGEB10, CIPC, SLC16A10, CHST7, SRPK1, PPM1K, SH3BP5, POGZ, USP53, MYO6, TGFBR2, JAZF1, MTMR10, MORC4, ZNF697, HOXC11, CEP350, CA2, MKX, CGGBP1, ENTPD5, SEPHS1, CASP7, HAPLN1, PDGFA, DOK6, TAL2, PIGS, CDK13, VRK3, LAMP1, GAPVD1, STK4, SYS1, TADA2A, XKRX, HOXD10, ZNF652, CDKN2AIP, BMP2K, PCDHA1, FSTL4, ACTBL2, ANXA2, TPD52, JMJD1C, SLC1A3, RBM47, RPTOR, PCDHA8, RELCH, ATRN, MED28, CAPRIN1, MED14, RNF150, PAK6, NKX3-2, AZI2, WWC2, PITPNA, MSMO1, SS18L2, MET, MMGT1, TMEM268, RPIA, ZC3H12B, FGF2, LYPLA1, FRAT1, MTF1, STXBP6, ZNF225, MON2, FGF14, INTU, EPAS1, ZBTB16, KBTBD8, DHX15, NAP1L1, PCDHA2, LSAMP, FAM117B, CCZ1, STK35, RUNX2, VTI1B, PCDHA6, SRGAP3, MSI1, PCDH19, HOXB5, FBN2, RTCB, CSRNP2, MAPK1IP1L, EBF3, PCDH17, EIF3M, HMGA2, MICU3, ZEB1, RRAS2, INTS6, VGLL3, SLC7A6OS, N4BP1, LGALS8, TRABD2B, TANC2, ZNF292, EGR1, NLGN4X, IKZF3, IL11, RAP1A, TOPBP1, TBC1D15, CEP85L, ZNF329, JAG1, RSBN1, VPS35, ADRA2A, TAB2, CHST15, CEMIP2, RFFL, VKORC1L1, CPD, NEDD4, ADAM10, KITLG, MAP7D1, ETV1, EPG5, IL17RD, NFIB, SLC2A4RG, APAF1, PPL, MEPCE, LGSN, WASF3, CADM1, UHMK1, NRXN1, MSL2, SLC71A1, FZD5, KDM6A, POP1, MYH1, KPNA3, GPR75, WASL, PDK4, UBE2R2, EDARADD, ABL2, SELENOI, RNF38, NAA50, ANKHD1, UTP4, GMPS, ADAMTS5, PIK3R3, CBFA2T2, TMEM64, TGIF1, FREM1, EGR3, MAML1, CDS2, KLHL5, FMR1, HM13, TMEM229A, CHL1, ZNF471, SPIN1, LRCH2, TRIM44, CAMSAP2, PAPOLG, FYB1, DNAJC11, JARID2, ELOVL6, UMAD1, GJA1, CALCRL, SEC14L1, EOGT, BICD2, B3GALT2, UBE2D1, SLFN12, LIPH, PDE8B, THSD7A, FAM107B, TMEM38B, MTSS1, MRC1, ELOA, PRRC2B, PRPF40A, HMGB2, GABRB1, VMP1, PDPK1, RBL2, GAP43, PLA2R1, FUNDC2, CNN2, TMEM263, TRIM24, SLC25A4, ATXN7, RNF214, ISCA2, SNX27, PALD1, ZFHX4, RAB35, LMOD3, AUH, BMPR1A, VEPH1, LRIG1, WT1, WDFY1, MUC19, POU6F2, DNAJB5, SIX2, ERO1B, RNF7, RAPGEF2, TFPI2, MPP2, QKI, AUTS2, DNAJC6, PRELID2, NDST1, CAPN6, FBXO10, HNRNPU, RAP1B, WNK3, RAB8B, ZMYM2, SLIT1, SUCO, SEMA6D, REEP1, NDUFC1, CYB561D1, TMEM168, STK32A, RAB39B, BTLA, ELK3, ABCA1, GJA9, PRP4K, GALNT12, COX16, NR2C1, PRRG4, COLQ, SPHKAP, QSER1, BNIP2, MEIS1, USP5, PLCG2, WEE1, PPP1R16B, DDX5, LZTFL1, STAU2, ACSS3, C2orf69, ARNT, ZBTB44, LHFPL2, TJP1, EDNRA, TANGO2, COL6A1, EPHB2, TGFB2, UQCRFS1, PAK3, STXBP5, PAG1, CEBPA, PAK2, C18orf54, EML5, PTGR2, LMNB1, PDIA6, KIAA1958, YTHDF3, RAD9B, SYT4, MAP3K1, ACVR1C, RPS6KA3, MAGOHB, TMEM273, SLC30A1, TACR3, SPRY2, TCF24, ALAS1, PKDCC, LPGAT1, MAP3K5, RCN1, LASP1, ZIC5, CCDC82, RAP2B, TMCC3, HELZ, ADAM19, CPLANE1, G3BP2, PJA1, PIP4K2B, FOXP2, MAGI1, TMEM135, ZSCAN29, CCL7, CADM2, EIF1, CELF1, TMEM170B, YES1, ENPP5, CRLF3, ATXN7L3, UBE2D3, ZNF579, SIPA1L1, SPRING1, KPNA4, MARK1, SNX6, MYL12B, SIM2, ZNF267, NKAP, MEIS2, CADM3, NPC2, SLC6A14, PIK3C2A, SDCBP, PBRM1, PLEKHA3, USP46, SESN3, RIPK4, ZNF572, DUSP5, XRCC5, SNX22, RAD17, PURA, RORA, CLK3, NAA15, TOX3, WBP4, PPP2R5E, BAZ2B, ORMDL1, NDFIP2, LMAN2, ELF4, PTGFR, MAF, VPS26A, PHLDA1, PCDHAC1, HEATR5A, HEPHL1, COL4A4, ITGA1, AMBRA1, SH3PXD2A, ELF2, SS18L1, PRPS1, CHSY3, TENM1, BLTP3B, RRP15, TRIM63, ZBTB9, ACVR2B, FAM178B, SLC25A53, ELF5, WDR33, FUBP3, EMSY, SH2B3, PGR, MAP4K4, SREK1IP1, FRMD5, S100PBP, CS, ENAH, MYH4, MTCL3, NUDT3, CXCL12, DOCK7, SOWAHC, SLC16A2, PPM1A, CCM2, HIC1, LPP, VGLL2, SOX11, AMMECR1, ZBED3, HEXIM1, ANKRD52, SFT2D1, POM121C, EYA1, KLF10, KLHDC2, DOCK3, HMGN2, KPNB1, DAPK1, SGIP1, PTGER4, DPP10, RAB11FIP2, USP30, DLD, FAM234B, FBXL14, BTBD8, NEGR1, SLC28A3, TNRC6B, ASF1A, TBC1D12

Column: 12885_2025_14045_MOESM1_ESM.xlsx-Sheet1-Unnamed_1
Genes (746): BBC3, DCBLD2, EVX1, CD164L2, RHBDL1, TNFSF9, SZRD1, EPHA8, BHLHE22, PXK, CCN4, TRIM71, SOCS6, RAB8A, IL2RB, DIO3, NUDT21, COMTD1, COL26A1, PIANP, RNF11, MCTP2, SH2D4A, FAM78A, IPMK, ZNF697, GABBR2, NLN, S1PR1, GABRA4, FADS6, MYO18A, WNT2B, CDX2, PROX1, YOD1, MEF2A, KIAA1614, KDM5A, SEMA5A, BSN, TNKS, TBC1D22B, MRTFB, FGF11, ABCB9, FGFR3, MRPL45, PPM1D, NFXL1, TENM1, APBA1, GAB2, DTNA, RMI2, CELF2, NPAT, MYPN, PHB2, MKX, WNK2, TLL1, RALA, MXI1, KPNA4, HRH1, FDXR, DNAL4, CACHD1, GRINA, C6orf47, KHNYN, GUCD1, TNFRSF19, IFNG, SLC41A1, PDP2, PDE3A, HRK, PHC1, PTGER4, AQR, ST3GAL1, AAK1, PPL, RBP4, ELP5, TGM2, LARP1, NOVA2, TBC1D30, PAK4, ABHD2, CSF1R, TRMT10B, AP2B1, SP6, SKIDA1, MBD6, ADAMTS14, GSK3B, RIMS2, MOCS1, MBOAT1, SERPINH1, ARHGAP19, FSAF1, CHST11, KPNA3, POMGNT1, FLAD1, SHROOM2, SNX13, EML6, NPTX1, MYO1E, BMF, SCRT2, GIGYF1, DUSP16, ANGEL1, WDR55, SP1, STX6, SELENON, SMARCD1, FAM20B, SNCAIP, KCNJ2, DBNL, PKDCC, STRADB, SMAGP, XKR4, RAB3IL1, PIGS, TRIM55, AGO4, CCL4L1, PEX19, STK10, GDF11, PLCL2, RAB37, FCRLB, DLC1, SCARB1, KAT6A, CYB561D1, HAUS5, SESN1, MMP16, CCNI2, AARS2, SRRD, EPB41L1, FASLG, FERMT1, NIPSNAP1, ZC3H8, MEIS2, BNIP3L, FURIN, RBM27, LRRC58, DHX33, SMAD5, ZBTB20, NWD2, ADCY9, NEFM, SNN, DCAF16, EBF3, WDFY2, FGFBP3, ZCCHC14, PROX2, SEMA7A, ETNK1, RAB3D, RAB5B, EML4, PDGFRA, LBR, ATAD2B, KLHL24, KCNIP1, SCEL, GTPBP1, RCN3, LIMK2, VCPIP1, ARID2, HIC1, ATP2A2, BCL2L11, PHLPP2, DDN, CAMK2D, BMP8B, SLC35E1, TMEM151B, KCNK2, BZW1, LPAR3, KCNK6, RAP1A, AGO1, IFFO2, RC3H1, KNSTRN, RRP8, TSPAN33, PARL, ABRAXAS2, CCDC180, FAM168B, USP2, RAP1B, AGFG2, CMTM4, PML, AXL, RAB11FIP1, CHIC1, DND1, BTAF1, CCDC134, PTPRD, PIM2, PGM3, PER2, MED22, DCAF11, TECPR2, NAPRT, IRF1, PMEPA1, KIF2A, SLC4A1, OSBP, TSKU, HNF1B, FRK, PIM1, SEMA4B, PSKH1, UBN2, CDV3, SVIP, TAF7L, MOB3C, NDST1, NHERF1, AP1M2, NUDT3, HTRA3, KCTD21, PLA2G2C, HAS3, SBF2, HNRNPA1, DCUN1D5, KMT5C, SLC19A2, TAOK1, PLEKHO2, LMBR1L, HIC2, POLR3D, ANGPT4, FAM149B1, GBA1, LAMTOR4, TYSND1, ARHGEF5, CENPP, FANCE, IGFN1, IL1R1, DALRD3, KLHL15, TENT5C, SCN3A, KIF21B, ARHGAP44, SFXN5, TRPC4AP, SPECC1, AVL9, ZER1, COMMD10, NLK, DCUN1D1, UQCC1, YBX2, ANKRD52, ADAM19, DNAJB12, MNT, SCAMP5, KLHL18, DCLK3, RIT1, LUC7L, MROH8, MIDN, NSD2, CD28, ATG4A, RAB5C, NOL4L, G6PD, ZMYM3, CHI3L1, GRAMD1B, PAQR3, GALNT10, ZBTB44, SOCS4, LAMC1, NDRG4, ERBB3, ADCYAP1R1, ELF3, DAGLA, GFPT1, TP53INP1, NEMP2, REPS2, RPS6KB1, ACSBG1, EBF2, RAP2C, LIPT2, MBD5, APPL2, TMED8, LOX, ETS1, SH3PXD2A, RAD54L2, MATN3, GGA1, TNFSF8, SRRM3, NCKAP5L, PLOD2, SLC23A3, ARID5B, CCDC85C, CSRNP1, ARHGAP26, PSD4, NET1, CAMK2B, ARFGEF1, SZT2, ARSB, SSH3, TCF7, PLK3, TTC17, MTMR3, CCL4, ABI2, ARK2C, DLL1, PHF7, SAMD10, PRDM1, ZNF217, KIAA1549L, PTGFRN, TOMM40, VXN, NEK4, FAM107B, SSR1, FBXW4, SCML2, ARSA, BRD1, RBBP4, NCOA1, LYRM1, GAS7, GMPPB, CSNK1G1, GPR61, ACACB, SLC5A6, DDI2, ISM2, CACNA1E, CLCN5, UCK2, SYS1, VPS28, SLC7A6, BCL2L12, BSND, LMNB2, ADD2, MRPL4, GNE, OTUD5, GARRE1, REEP1, RNF2, PER1, MIA3, CRTC1, BLOC1S3, MED16, GRIP1, SHISAL1, XYLT1, TGIF2, FNDC5, ZMAT3, DHX30, SEMA4G, ZCCHC24, PURB, RAB15, ADD3, PEA15, SBK1, LRIG2, KCMF1, CDH7, ARHGAP31, KLHL1, BET1L, TENT5A, CLCN3, TYRO3, MDN1, FSCN1, AGPS, H2AX, ADAM12, TSHZ1, CXCR5, MDGA1, CLMP, PRSS8, KCNB1, POPDC1, DUSP8, C12orf43, ACBD4, ATL2, NFATC2IP, QTMAN, TTC9C, UCP2, VGLL3, MANBAL, SMG6, NEDD4L, STX5, PRKCH, DEDD, MIX23, TMEM9, LHFPL2, DENND4B, NEUROD2, HOXC12, DENND10, UGCG, SNX27, NFASC, TCERG1, PLEKHH2, WAPL, ZNF395, CDKN1B, MMP14, PLEKHA8, PIK3R3, KAT6B, ACVR1B, GRIK3, SLC12A6, LRCH3, PIGG, CCDC74A, LYVE1, EDA, AGPAT3, RNF40, WNT8B, TMEM92, ASXL2, ROR1, WSCD1, CSRNP2, BACE1, LMTK2, MAPK14, MYLK, FANCC, TMEM165, MMAB, CHD5, IL1A, DMRTA2, CSK, TRPM6, PIGV, REEP2, CNTFR, NEUROD1, STRN, TMEM216, HSPBAP1, EIF5, DLGAP4, MMS19, SPTLC2, DIAPH1, SNX1, NAGA, VASH1, FOXN1, NREP, NID1, UBE2K, TMEM161B, IQGAP1, RASA1, STX17, PLEKHM3, NDUFA7, HAP1, GAD1, OGT, ARPC4-TTLL3, SIRPA, AKAP5, SERTAD1, IGFBP5, CITED4, TOP1, ATP2B1, ZXDB, MTHFR, NR5A1, ANKRD65, IGF2BP1, ADAMTSL2, WDTC1, NDUFAF4, CLTCL1, KLF6, CCDC117, ENTPD6, AGO3, BEST4, NR6A1, MAFG, INSIG1, LRFN2, GAL3ST3, SEMA4A, ZNF740, CHMP7, ZNF572, HIF1AN, PDLIM2, NKAP, MAGI1, MCC, ATXN7L3B, HEG1, EYA4, EXOG, COL23A1, CXADR, C8orf58, XPO4, CCDC171, PTPN9, MAPK7, MEX3A, SECISBP2, RASD2, SLC68A1, PURA, NEK6, CNN2, LAMB3, PACS1, RNF138, CREBL2, CNOT6, GPC4, NRP2, GBX2, CCT3, SPATS2L, TMEM115, NFIX, EDAR, SLC16A2, SPIN1, PCDH17, PCBP2, FAM78B, RAP2A, RGS9BP, FBXO24, CDKN1C, GIT1, RANBP10, RRP12, GK5, MBTPS2, TSHZ2, MAPKBP1, UTP25, EDA2R, ATF7IP, UCK1, ATXN7L3, RAB4B, TMEM178B, CLSPN, EXOC5, MED13, PELI3, ERC2, TMEM121B, BCKDK, KLC2, FCGRT, LPP, MRPL34, OCIAD2, KCTD3, SOST, RPL36, MRC2, ZDHHC14, CRY2, DCHS1, LIMD2, CASTOR2, ACAN, MLEC, LIG3, ZNF24, FZD5, USF3, ANK3, PPIL6, SLC7A6OS, RALY, PRKRIP1, RER1, MGAT4A, DVL3, VSTM4, NFAT5, PLXDC2, PRKCA, TSPAN14, CDC14A, DAZAP1, RNF8, INAVA, RSBN1L, WNT4, ZNF654, RUBCN, SCML1, VTI1A, SNTB1, PLAG1, SEMA6A, ACSL6, KLF8, MEOX1, LSM10, MARCKSL1, NRP1, SSTR1, POLR3H, MTMR14, SOX7, PTPRF, RARG, FYB2, B3GALT5, STC2, GBA2, SMYD5, GPR155, CXXC1, BCL2L2, PCDH10, MATR3, NAV2, RGP1, FBXL19, CBX5, ZNF532, CCDC160, TEDC2, IL21R, PLEKHA6, PIAS2, TSC22D2, TOGARAM2, NFIB, KLHL3, AREL1, FREM2, TMEM50B, ADM, ATP1B2, PDGFRB, FST, MARK4, SIAH3, SEMA6C, ELL, RNF150, PNPO, NCBP3, NAIF1, ATP6V0A2, MBNL3, AMOTL2, PIK3IP1, DENND2C, SRL, LIMD1, ZXDA, C17orf100, WIZ, DYRK2

Column: 12885_2025_14045_MOESM1_ESM.xlsx-Sheet1-Unnamed_2
Genes (1400): CHKA, MVB12B, RREB1, SHISA6, N4BP1, LARP4, KMT2A, COLQ, CABP1, ZMYM4, TBP, LPIN2, UBN2, BEND3, ZMAT3, MED12L, MAPKAPK3, PLXND1, FUBP1, PCDH10, ZBTB20, BMI1, MDM4, MICAL2, SPTLC2, GPR75, USP31, POLR3G, USP46, CDK18, ITGB8, DENND11, KIAA0513, ABHD10, CLSTN2, NFE2L2, CDON, FASTKD5, THAP2, PPIF, MAPK8IP3, PPIG, STK39, BEND7, FAM133B, PTPN9, IGLON5, NETO1, SERTAD2, ARMC8, ZNRD2, CEP85L, RYBP, CELF2, RNF38, FBXO48, RAPGEF2, MUC19, PLPPR1, HORMAD2, HNRNPF, BNIP3L, VSTM5, SRP19, PPP6R3, TMCC1, STIM2, DPY19L3, PAX6, HAS2, TBR1, ZBTB42, P2RY2, TCIM, NFIA, SNAI1, GNG12, FCMR, RNF144A, WEE1, BHLHE41, STX16, EHD3, ANTXR2, MARK1, WIPF2, RAB39B, RORA, BCL2L13, INSR, STAB2, CBX5, MEPCE, FBLN5, BEND4, PER2, TLNRD1, TMEM25, NHS, CDH24, GALNT7, FBXW7, HAT1, VWC2L, EBI3, GZF1, BLTP3A, HIPK3, CCDC28B, TBC1D4, GALNT1, ENDOU, VAPB, TRERF1, GTF2A1, RIPOR2, NOVA1, CRTC1, SFPQ, GK, CNN3, CAMK2A, PRRC2C, SPTY2D1, ZNF148, MIER2, ACOT11, STAT1, CCNG1, SIPA1L3, POU4F1, B3GAT2, UBE2K, SH3BGRL2, KPNA3, PPARG, PANK1, CCNC, CHST2, FSTL4, SPRY2, SEC31B, CA10, RNF152, TRPV3, APBA2, SREK1, INO80, PCDH9, PAPPA, DLL4, LCOR, RALYL, ACTA2, TTC39B, ABCA12, SNX12, RCAN2, ANKRD12, GCC2, ATP6V1A, WDR37, MBD5, TNRC18, FAM222A, MFHAS1, NCOA3, CCNA2, TOX, RPGRIP1L, BLOC1S5, EDNRA, BMP3, TTC39A, CSDC2, ATL3, TMEM121B, MTURN, KLF3, GNB4, KSR1, LYSMD3, SLC30A7, RPN2, ST3GAL6, CEP128, FOXN4, ZBTB10, RAB33B, NF1, H2AZ1, RMND5A, NRK, SLC25A44, EYA1, TNFAIP3, MOB1B, EPHB2, CDS1, HOXC11, DUSP5, PAK6, ADGRD1, GPD1L, ADAMTS10, TRIP4, ACLY, SLC24A4, C6orf120, SEMA6A, TMEM170A, RAP2B, SMAD5, NEUROD4, NEXMIF, ATP8B2, BRPF3, TMEM33, SNX18, SOX11, IKZF2, NBEAL1, PIK3CA, AK2, HTT, PRR14L, ARL4C, USP42, GAB1, PISD, GPATCH2L, MAGI2, CYP39A1, ZNF608, PALM2AKAP2, XIAP, CACNA1A, HOXB8, SEMA6D, LPIN1, SLC49A4, CHERP, ASIC1, KCNN3, ATRN, DOT1L, MSL1, HIPK2, GOLGA6C, SPINDOC, NCBP3, KLHL31, PPP1R12A, SOS1, HYCC2, EFHD2, PPM1H, GRB2, SMIM17, KCNA4, FN1, USP49, CALM3, ZNF106, CCNY, IKZF5, CDH5, KLF12, DNAJC13, ASF1A, CNOT7, DUSP18, TEAD1, BEX3, PHF7, TFAP2B, SLCO5A1, MED13, VAV3, TARDBP, MBOAT2, AP5M1, SEC22A, SRL, APEX1, NEO1, SLC27A4, NGFR, CCNT1, ADAP1, FOXL1, NR2C2, ARID5B, CXADR, GLTP, NDUFS4, UBE2V1, BZW1, TMEM9B, TMSB10, C2CD2, RCOR3, PLA2G15, YWHAQ, NRBF2, HOXC6, GALNT5, CHST1, STK10, DGKH, CAPN7, RASA2, DCAF7, NLK, AGFG1, NHLH2, PDE7B, PIP5K1B, MYT1, PDIA5, ICOS, WDFY2, CDK6, TNPO1, CADM1, THRB, NPAS3, GABRB1, ZNF783, STAG1, HOXA5, APC, CAPN15, NRG1, KPNB1, FDX1, GNS, UBE2W, BRSK2, ITGA8, LZTS3, SMURF2, RLIM, LSAMP, ABCB9, KIAA1549, KDM3A, VAV2, COMMD3-BMI1, FGD6, FRMPD3, ZBTB34, RPS6KA5, BCOR, MDN1, NFX1, TBC1D8B, TIMM10, MAP2K6, BTG1, CACNG2, NFKBID, IGF1, LIN28B, CCDC149, ARHGAP21, TBX4, USP51, LRP6, EHF, NAP1L5, SBF2, HMGCS1, C1GALT1, SOX8, GCA, NEDD4, WNT2B, VANGL1, STX6, NAA15, RASSF3, DCPH1, NTN1, ITGA1, ADGRA3, COL11A2, PRDM16, FRMD6, CCN4, DCUN1D5, AGGF1, ABCA1, PLEKHH1, CDH11, RPS6KB1, GOLGA6B, POGLUT3, SFSWAP, CCDC92, UNC80, SMCR8, RND3, CAMK1D, DCP1A, HIC2, HIP1, PRKAA2, MTA3, TMEM167A, CABLES2, ASB7, MAP3K4, FOSB, EFNA2, VASH2, TSLIG3A, BBX, FEM1B, DHX37, ADAM19, PAIP2, SOCS4, RARA, POM121C, CASC3, LHX4, NUP43, DIDO1, ATP11C, AHSG, REPS2, ZBTB18, SHISAL1, RXRA, PDE8B, UBE2F, SHB, FBXO46, C14orf93, ATF2, PIGM, MED14, NCS1, KCNK2, PRKCB, PRR3, MEIS2, KCNJ3, SIX1, GRM5, LANCL3, VEGFB, PPP1CC, GNA13, PEDS1, PRKCH, CCNYL1, CHD2, PDLIM4, PPME1, MSI2, RIMS3, NCOA7, FBRSL1, RET, NPTN, ARID1B, PHB1, DTNA, KCNK5, SRGAP2, ATAD2B, SUB1, ARIH1, CACNB2, KLF8, STK32B, SAMD10, NUP153, RGPD6, TM2D3, TRIM13, RBBP5, SOX7, RAD9B, ACSBG1, CA12, ST6GALNAC3, SLC6A4, HUNK, ZNF462, CIPC, STYK1, VEGFC, SGPL1, AGO2, LONRF1, NKTR, NAA50, DEPDC1B, CBLB, SHC4, GRIN2D, GATA3, TMEM266, ARHGEF26, AEBP2, LIFR, ASH2L, BICC1, WNK1, SKOR1, LIN54, CLCN5, CEMIP, SEC24A, PKIA, CTH, JMJD1C, ZZZ3, ARF3, MMP16, RGPD5, PITHD1, MEF2C, BBC3, PDHX, OPA1, SAMD4A, SS18L1, MYOCD, HAPLN1, SV2A, SORL1, DYNLL2, TGFBR1, SYT2, CFDP1, MIER3, MN1, GOLGA6L4, AAK1, SLC16A7, FBXO45, FIGN, CCDC85C, PSMA1, RELN, SIX5, TMX1, PTCHD1, SLC35F1, CACNA2D3, LPAR6, NR2F2, NCAM2, JAZF1, PNRC2, CMTM4, NKAIN1, SLC6A1, RAB11FIP2, SCN3B, YPEL2, LRBA, ROBO1, AGRN, LONRF2, RAB11FIP1, PDE3B, MAPT, RTL10, DCAF12, DCX, ATP2B1, CEP135, NLN, MFSD2A, STRN, TRMT2A, RGPD3, FNDC3A, ARFGEF1, SESN3, FOXO3, CCNJ, KHSRP, NABP1, ZBTB8B, SH3RF1, BMPR1A, SLC16A13, UNKL, FZD4, SP7, MBTD1, CCM2, MET, KLF7, AKIRIN1, ZFAND3, CDC25B, GABRP, RASGRF1, SLC24A2, PRKX, ANKRD17, QKI, DAAM1, GPD2, PAX9, TMTC2, GATC, TXLNG, REPS1, SRSF9, FBLN2, COL5A1, NR6A1, MANEAL, UGT8, PRKCD, SHROOM2, EIF5, PEAK1, SMAD2, GTF2I, CYP1B1, SGPP1, FAM78A, MARCKS, PLCL2, PRKG1, GSK3B, GSPT2, ADGRL2, LRRC8B, RAD54L2, ATP5MC3, SUSD6, NIPAL4, SLC25A25, KCNA7, SYNRG, PLAA, ISL1, SLC25A16, SLITRK3, SERTAD3, PLPP3, HMBOX1, WDR7, NEMP2, PTCHD4, SLIT2, NGLY1, RIOK3, TMEM233, KBTBD11, EIF2S2, ARRDC4, INSM2, ITPKC, YES1, FUT9, KDM4B, CHD7, SEC62, PPM1E, TAF5L, ATP1A2, CPD, UBE2N, KBTBD8, ACVR2B, SLC20A1, IL6ST, OSBPL10, WWC1, WNT3A, ADORA2B, OSBPL11, TOMM40L, PDS5B, ABHD5, TGOLN2, EPC1, CNOT1, FLRT2, MAP2K7, GOSR2, HSPD1, CLPP, SNAP25, GSPT1, GCNT2, LIMK1, FOXP2, DVL2, EDAR, LITAF, CDR2, MITF, ZNF516, SUMO2, MAPK10, MBNL2, PAQR9, SALL4, GOLM1, MIDN, FAM13A, ASB11, ITGA5, LETMD1, LSM12, RBPMS2, UQCC1, TAB3, EDRF1, G6PC2, SDC2, RESF1, UMAD1, PAPPA2, CDC42EP3, GNAQ, LEP, KCNA6, EML1, STIMATE, MATN1, CDHR2, SLC35A3, DYRK1A, ZNF597, ZBTB3, AQP11, GFPT2, CAMK2D, SLC39A13, SYDE1, ZNF385A, KMT5B, BAK1, NUDT13, CPEB4, GATAD2A, POU3F2, ACVR1, RPN1, UNC13C, RETREG3, CCNK, SHH, NECAP1, OTX2, BMP2K, HYCC1, PAIP2B, SAP30BP, CDK5R1, RNF141, NRP2, PHLPP2, DLGAP3, IRS1, ROR1, DCC, MOSPD3, ERG, CDK8, NCOA5, SFXN4, ONECUT2, SMOC2, ZIC5, ABHD13, PEDS1-UBE2V1, ZHX1, PLPPR5, LASP1, ELFN2, YWHAB, ANK1, PARD6B, PSPC1, DNAJC27, PSEN1, COLGALT2, DUSP16, RGL2, COL21A1, PMF1-BGLAP, ADCY6, URGCP, BTG2, SFRP1, CERS6, SPATA13, GABRB3, ANKRD40, NPEPPS, ASAH1, IL10, PSME3IP1, ZEB2, TNIK, MAPK14, HEG1, KPNA6, IKZF1, PTGR3, CAB39, SULT4A1, KRR1, EMCN, EFNB2, DCP2, SLITRK1, PPP3R1, ORC5, RFX3, CDK14, NRCAM, RIT1, STOX2, KMT2C, INO80D, ZFP1, PDZK1IP1, ACVR2A, GDF6, TAPT1, UBE2NL, ADAMTSL3, EPS8, ZNF800, METTL8, CALD1, MOSMO, FBXO33, CTDSP2, CDIP1, MAN2A1, SLC1A2, POU2F3, LYPD3, RCBTB1, NEUROD6, ARB2A, VWDE, ARPP19, SERBP1, MAP3K12, SH2D3C, IRF4, RC3H1, PLAG1, MYCBP2, HOXA13, ANKS1A, PPFIA2, MSN, GALNT3, AFF3, EIF5A2, WBP1L, ALDH4A1, STAC, E2F7, FAM81A, UBR5, CREBRF, PAQR3, FAM217B, PTGER3, RGS1, NEBL, SLC5A3, JADE2, CD2AP, NEURL4, SELENON, SRPK2, ANO6, RAB3D, CYTH1, ING5, EGR3, NR2F6, HCN4, GRIK3, ZNF618, TAOK1, ZNRF2, BRSK1, PDXK, SSX2IP, SUCO, RASSF5, FASN, CDC42BPB, SIK1, ST14, APAF1, MAL2, SRRM2, PKIB, HIVEP2, EPOP, SHC3, NEK6, G6PC3, PCGF3, HMGCR, RNF182, AK4, UAP1, SERINC3, ITSN2, GPAM, NECAP2, WDTC1, SLC38A4, FOXO1, POGLUT1, SETD5, UBR1, KDM7A, GOLGA8A, PRMT8, BCL7A, GRSF1, HAUS1, DKK2, PDK1, HYOU1, ZKSCAN2, RUNX1T1, NT5C1A, CAND1, NFASC, CBFA2T3, FRS3, DOCK11, LIN7A, PDP2, ACVR1C, BLTP1, TSLP, PITPNM2, EYA4, TTC9, FGF14, ATRX, BCL3, AMOTL2, ZNF385D, ADAMTSL1, ELAVL2, MRPS14, FAM120A, SATB2, COBLL1, C1orf52, GOLGA6L10, TRIM23, ENAH, FBXO10, ALG8, ADD1, CBFB, SGMS1, SORBS1, GPR135, STMN2, SERP1, FAM168A, DDI2, NOL4, ADAMTS5, SRSF1, ZBTB37, SURF4, NFAT5, FNDC4, MICU3, ID3, SESN2, NREP, A1CF, PURA, ZNF827, CDH6, ST3GAL2, AMD1, STRBP, ZNF579, AFF4, PGM2L1, HRK, E2F6, CACYBP, CNNM2, NCALD, ABHD17C, SEMA7A, FBXO32, ORC6, PDE3A, EPB41L4A, PTGDR, DYRK3, MDFI, UBXN2A, NACC2, YAP1, CASP8, BCLAF1, ADGRG6, KCNC2, RIMS4, RALGAPA2, EBF3, NCOA1, GOLGA6A, C11orf87, YPEL3, PPP4C, SP6, PDPN, TRAPPC8, RSBN1L, ALG9, AFAP1, VPS26B, DIPK1A, SNN, HECW2, RGPD4, PLEKHH2, MMP13, SLC35F4, CPEB3, MDGA1, DTX4, MYCBP, ID4, LDLRAD4, PTPRT, GXYLT1, PAPSS2, ABL2, OTULIN, CDR2L, CSRNP1, IFITM10, PDGFRA, CAMK4, PPP4R2, RAB20, THOC1, KLHL4, EEIG1, RNGTT, TET1, BAHD1, DGKE, TRAF3, INPP1, SEMA4F, AP2B1, SSH1, WNK3, SZRD1, EEPD1, C2CD4A, AICDA, PLEKHA2, GSE1, PDE6D, RSPO3, FKBP14, PDPK1, VGLL2, THAP1, CKAP4, SFXN2, B4GALT3, B4GALNT4, EPB41L1, TRIM71, SPATA2, VCAN, LHX8, GREM1, WASHC4, MSTN, ZNF395, PDK4, SOWAHA, TBPL1, XPO1, MYH10, GPR174, MATN3, ZBTB39, VANGL2, KCNJ1, APPBP2, PLK2, TET3, ALDH1L2, LAPTM4B, ERC2, CYSLTR2, TXN2, TMEM91, SP1, NRIP1, GJA9, PGAP1, MAN2A2, SETD7, PAQR7, TSPYL5, CRACDL, ATXN10, STK40, SLC7A11, ATPAF1, F3, ARID2, ADCY3, ABHD6, BCORL1, MAP2K4, CAPRIN2, HGF, UBE2D1, SLC35F3, NRIP2, GFPT1, ELL2, ST8SIA4, ARF6, TSC1, ABAT, SENP1, PLAGL2, FOXP4, ZCCHC24, CCDC71, SCN1A, RBM12B, RNF111, SLC27A1, SUZ12, B3GNT7, TMEM123, SLC6A6, DROSHA, OAF, KPNA5, BMPR2, CDS2, TFPI, RGS17, RELT, RAP1B, KITLG, SMAD9, PRELID2, RSF1, ANKIB1, LGR4, KRAS, TLK2, RPP25, ZFHX3, NAV1, SLC10A7, ZNF280C, BMAL1, EN2, CSF1, PPARGC1B, PCYOX1, MSI1, NRAS, ECE1, PNISR, TMBIM6, OPHN1, GRIN2A, ZFP36L1, FGF1, RAB4A, GLRA2, NSD1, KCMF1, ELMO1, PCNX1, SLC22A23, LAYN, TOR1AIP1, NR1D2, VCF1, COL27A1, PTGFRN, ERICH3, ERI3, SPRING1, HNF4G, SLC39A11, LOX, ANKFY1, SMIM14, GOLGA6D, INPP5J, PAN3, UGCG, FAM193B, TAB2, BACE1, LPL, PHF13, SRGAP3, GATA2, CD28, MSL2, H3-3B, USF3, IPMK, NCAM1, HLX, CAPZA1, GAREM1, AGPAT3, NRARP, FCRL1, ZFHX4, CNTNAP2, DMRT3, GPRIN3, GMPS, NAV2, H3-5, ANK3, FAM222B, FRYL, METTL21A, KLHL29, KIRREL1, KIF21B, CTCF, CA7, NXF1, PRICKLE2, JPH1, STXBP6, CLCN3, NFIB, CHIC1, RNF139, BAZ2B, LBH, MMD, HBEGF, HMGB3, SYT1, LIMK2, TGFBR3, UBE2Q1, AMMECR1L, ZRANB1, SLC16A10, TMEM248, CECR2, SMPD3, MAP1B, CDYL, AIDA, GRAMD1C, SHANK3, HS2ST1, KCNMB4, CREB1, PIGA, ITGA2, MAGI3, SSBP2, ZFP36L2, ATP10B, CELF1, RUNX1, TRIM44, PATZ1, LIN7C, TMUB1, GATA6, PDE10A, CSRP2, EPAS1, RASAL2, CSNK1G1, ADD3, ARX, PTGFR, DNAAF9, TGIF2, IER3, ZC3H12B, RMI2, ATF3, CPNE2, WSB1, ZNF268, TMED5, SREK1IP1, RNF19B, KCNJ6, PDLIM2, KATNBL1, ZNF704, DGKG, NMB, C1orf21, SNX11, CASD1, LRATD2, LPCAT1, NRXN1, PLEKHA6, DCUN1D4, TRABD2B, MKNK2, RUFY3, NPTXR, MTSS2, NEURL1B, VAT1L, BRWD3, PRPF19, HIVEP3, FAM184A, ST8SIA1, PELI2, ERMP1, C19orf81, FOXN3, PTPRJ, KIF3A, RALGPS1, SMCHD1, KCTD16, PEG10, RGPD8, TBKBP1, PTRH2, UQCC6, TSC22D2, EPB41, DAB2IP, FLRT3, TGFBR2, RNF146, FBXL20, RS1, ENPEP, DIRAS1, MTMR4, PXN, NXT2, RNF207, EDEM3, SLC9A7, SOCS6, GOLGA1, CCDC120, PKNOX2, HIC1, HOXA10, KIAA0319L, SHE, KAT2B, GIPC1, TMEM170B, SBK1, TOPBP1, GORASP1, SCAI, FZD3, RAB14, TNPO3, NR5A2, ANK2, LDLR
